Gene lists read by software from the paper's tables and supplementary files (Rummagene). Names were converted to human gene symbols, whatever the organism studied; row order is not kept.

Genes (2112): A2M, AACS, AADACL4, ABCA1, ABCA10, ABCA6, ABCA8, ABCA9, ABCB5, ABCC9, ABCD2, ABCD4, ABCE1, ABCG1, ABHD13, ABHD14B, ABHD15, ABHD5, ABL2, ABLIM3, ACAA2, ACACB, ACADS, ACBD3, ACER2, ACER3, ACKR1, ACKR2, ACKR3, ACLY, ACO1, ACOD1, ACOT1, ACOT2, ACOT4, ACOX1, ACP2, ACSL1, ACSM5, ACSS2, ACSS3, ACTG1, ACVR1C, ACVRL1, ADA, ADAM12, ADAM15, ADAM17, ADAMTS1, ADAMTS10, ADAMTS12, ADAMTS15, ADAMTS16, ADAMTS18, ADAMTS2, ADAMTS3, ADAMTS4, ADAMTS5, ADAMTS9, ADAMTSL4, ADAP2, ADCY3, ADCY4, ADCY6, ADGRA2, ADGRD1, ADGRF5, ADGRG6, ADGRL4, ADH1B, ADIPOQ, ADIPOR2, ADIRF, ADM, ADM5, ADPGK, ADPRH, ADRA1A, ADRA2A, ADRB2, AFAP1L1, AFDN, AFF1, AFG2A, AGFG1, AGMO, AGPAT2, AGTR1, AHR, AIDA, AIF1, AIFM2, AKAP12, AKR1C1, AKR1C2, AKR1C3, ALDH16A1, ALDH1A2, ALDH1A3, ALDH1L1, ALDH2, ALG9, ALOX15, AMMECR1L, AMOTL2, ANGPT2, ANGPT4, ANGPTL2, ANGPTL4, ANGPTL8, ANKLE2, ANKRD29, ANKRD53, ANO2, ANO6, ANXA2R, ANXA3, ANXA5, ANXA6, AOC2, AOC3, AOX1, AP1M1, APBB1IP, APBB2, APCDD1, APIP, APMAP, APOL1, APOL2, APOL3, APOL4, APOL6, APOLD1, APRT, AQP1, AQP7, ARAP3, AREG, ARF4, ARHGAP17, ARHGAP18, ARHGAP20, ARHGAP29, ARHGAP31, ARHGAP42, ARHGDIA, ARHGEF1, ARHGEF15, ARHGEF3, ARHGEF40, ARHGEF7, ARID5A, ARID5B, ARL13B, ARL14EPL, ARL15, ARL5B, ARL6IP6, ARNT, ARPC1B, ARPC5, ASAH1, ASAP1, ASCC2, ASPH, ASS1, ASXL1, ATF1, ATF3, ATF4, ATP13A3, ATP1B3, ATP6V0E1, ATP7B, ATP8B4, ATRAID, ATXN3, ATXN7, AVPR1A, AZI2, AZIN1, B2M, B3GNT5, B4GALT1, B4GALT3, B4GALT5, BATF3, BAZ1A, BCAR3, BCHE, BCL10, BCL3, BCL6B, BDKRB1, BDKRB2, BET1, BFAR, BHLHE40, BICC1, BIN3, BIRC2, BLOC1S6, BLVRA, BLVRB, BMP1, BMP2, BMP4, BMP6, BMPER, BMPR2, BNC1, BNIP2, BNIP3L, BOC, BOK, BPHL, BRI3, BST1, BST2, BTBD19, BTBD6, BTD, BTF3, BTG1, BTG2, BTG3, BTN3A2, BTN3A3, BTNL9, BYSL, BZW1, C11orf58, C11orf91, C11orf96, C14orf119, C14orf180, C17orf58, C19orf12, C1QA, C1QB, C1QC, C1QTNF1, C1QTNF5, C1QTNF9, C1R, C1RL, C1S, C1orf162, C1orf54, C2, C2CD2, C2CD4B, C2orf66, C3, C3AR1, C5AR1, C5orf15, C6orf120, C6orf141, C7, CA4, CABP4, CACHD1, CACNA2D4, CALB2, CALCOCO2, CALCRL, CALHM2, CAMK1, CAPN2, CARD10, CARD16, CARD6, CARD8, CARHSP1, CASKIN2, CASP10, CASP4, CASP7, CAT, CAV1, CAV2, CAVIN1, CAVIN2, CBLB, CCDC102B, CCDC107, CCDC178, CCDC50, CCDC59, CCDC68, CCDC69, CCDC71L, CCDC80, CCDC85A, CCDC86, CCL2, CCL21, CCL7, CCL8, CCM2L, CCN1, CCND3, CCNH, CCNJ, CCNL1, CCNT1, CCNYL1, CCR1, CCRL2, CCSER1, CCT5, CD14, CD151, CD163, CD163L1, CD164, CD200, CD200R1, CD209, CD248, CD28, CD300C, CD300LG, CD302, CD320, CD33, CD34, CD36, CD4, CD40, CD46, CD59, CD63, CD68, CD69, CD81, CD84, CD93, CD96, CDC26, CDC27, CDC37, CDC42, CDC42EP1, CDC42EP2, CDC42EP4, CDCP2, CDH23, CDH5, CDK17, CDK4, CDKN1A, CDKN1C, CDKN2B, CDKN2C, CDO1, CDON, CDV3, CEBPA, CEBPB, CEBPD, CEBPZ, CEMIP2, CENPO, CEP112, CEP135, CEP57L1, CEP68, CES1, CETP, CFB, CFD, CFI, CGAS, CGGBP1, CH25H, CHD1, CHIC2, CHORDC1, CHST12, CHST4, CHSY1, CIDEA, CIDEC, CILP, CIMAP1B, CKS1B, CLCF1, CLDN15, CLDN23, CLDN5, CLEC10A, CLEC14A, CLEC1A, CLEC2B, CLEC3B, CLEC4F, CLEC4G, CLIC1, CLMN, CLMP, CLSTN2, CMA1, CMKLR1, CMTM3, CMTM7, CMTM8, CNGA1, CNIH1, CNN3, CNOT12, CNOT6L, CNR1, CNTFR, CNTLN, CNTNAP3B, COBLL1, COL15A1, COL25A1, COL4A1, COL4A2, COL5A3, COLEC11, COLEC12, COLGALT1, COPZ2, COQ10B, COX14, COX4I2, CPD, CPM, CPNE2, CPNE8, CPSF4L, CPT1A, CPVL, CPXM1, CREB1, CREB5, CREG1, CREM, CRIM1, CRISPLD2, CRK, CRLS1, CRTAP, CRYBB1, CRYBG3, CSAD, CSF1, CSF1R, CSF3, CSNK1E, CSNK1G3, CSRNP1, CST2, CTBS, CTDSP1, CTIF, CTSC, CTSL, CTSO, CTSZ, CTTNBP2NL, CXCL12, CXCL2, CXCL3, CYB5A, CYB5D1, CYB5R3, CYBRD1, CYGB, CYP1B1, CYP20A1, CYP26B1, CYP4B1, CYTH3, CYYR1, DAB2, DAD1, DAPK1, DBI, DCBLD1, DCN, DCUN1D3, DDAH2, DDR2, DDT, DDX21, DDX5, DDX60, DDX60L, DEDD, DEFB124, DEFB132, DENND3, DENND4C, DEPP1, DERL1, DGAT1, DGAT2, DHDDS, DHRS3, DHRS7B, DHX15, DIMT1, DIO3, DISP1, DLC1, DLL1, DLL4, DNAJA1, DNAJC25, DNAJC27, DNPEP, DNTTIP2, DOC2B, DOCK6, DOCK9, DOK1, DOK2, DPAGT1, DPP4, DPRX, DPT, DPYD, DPYS, DRAM1, DRAM2, DSE, DSG2, DTWD1, DTX1, DTX3L, DUSP1, DUSP23, DUSP4, DUSP5, DUSP6, DYNLT4, DYRK3, E2F4, E2F6, EBF1, EBF2, EBF3, EBLN2, ECE1, ECHDC1, ECHDC3, ECHS1, ECM2, ECSCR, EDEM2, EDEM3, EDN1, EDNRB, EEF1A1, EEF1B2, EEIG2, EEPD1, EFCAB14, EFEMP1, EFNB2, EGFL7, EGFLAM, EGR1, EGR3, EHD2, EHD4, EIF1, EIF2A, EIF2S1, EIF3E, EIF3M, EIF4A1, EIF4A3, EIF4EBP1, EIF4EBP2, EIF5, ELAPOR2, ELF1, ELF2, ELFN1, ELK3, ELL, ELL2, ELMOD3, ELOA, ELOVL5, EMB, EMC3, EMCN, EMILIN2, EML3, EMP1, ENG, ENPEP, ENPP2, ENY2, EPAS1, EPB41L2, EPB41L3, EPB41L4A, EPCIP, EPHA2, EPHB4, EPHX1, EPS8, EPSTI1, EPYC, ERAP1, ERAP2, ERG, ERI1, ERICH1, ERLIN1, ERP44, ERV3-1, ERVFRD-1, ESAM, ESYT1, ETF1, ETS1, ETV3, EVA1C, EVC2, EXOC1L, EXOC3L1, EXT2, EYA2, F13A1, F2RL3, F3, FABP4, FADS3, FAH, FAIM, FAM110C, FAM110D, FAM114A2, FAM124B, FAM13A, FAM162B, FAM167B, FAM20A, FAM241A, FAM43A, FAM89A, FAM91A1, FAS, FASN, FBLN2, FBLN5, FBLN7, FBN1, FBXL12, FBXL7, FBXO17, FCGR2B, FCGRT, FCHO2, FEM1C, FERMT2, FES, FFAR3, FFAR4, FGD4, FGD5, FGF10, FGF18, FGF7, FGFR1, FGFRL1, FIGLA, FIGN, FJX1, FKBP11, FKBP1A, FKBP9, FLI1, FLRT2, FLRT3, FLT1, FLT4, FMO1, FMO2, FNBP1L, FNDC3B, FNDC4, FOLR2, FOS, FOSB, FOSL1, FOSL2, FOXD4L5, FOXN2, FOXO1, FPGS, FPR3, FRMD3, FRMD4A, FSTL1, FTH1, FTL, FUCA2, FURIN, FXYD5, FYN, FZD4, G0S2, G3BP1, GABPA, GABPB1, GADD45A, GADD45B, GALK2, GALNT1, GALNT15, GARRE1, GART, GAS1, GASK1A, GATA6, GBE1, GBGT1, GBP1, GBP3, GBP4, GCH1, GCHFR, GCLM, GDAP2, GDF6, GDI2, GDPD3, GDPD5, GEM, GFPT1, GFPT2, GFRA1, GFRAL, GGCT, GGCX, GGT5, GHR, GIMAP1, GIMAP2, GIMAP4, GIMAP5, GIMAP6, GIMAP7, GIMAP8, GINM1, GIPC3, GIPR, GJA4, GLI3, GLMP, GLP2R, GLUL, GMFG, GNA13, GNAI1, GNAI2, GNAI3, GNAT3, GNG10, GNG11, GNG12, GNL2, GNL3, GNS, GPAM, GPAT2, GPAT3, GPATCH11, GPBAR1, GPD1, GPNMB, GPR146, GPR153, GPR171, GPR180, GPR183, GPR4, GPR42, GPR84, GPT, GPX1, GPX3, GPX4, GRAMD1A, GRAPL, GRINA, GRK3, GRPEL1, GRWD1, GSC, GSDMB, GSDMD, GSE1, GSN, GTF2B, GTF2E2, GTPBP2, GTPBP4, GUSB, GXYLT1, GXYLT2, GYPC, H2AJ, H3-3A, H6PD, HACD2, HADH, HAPLN3, HAS1, HAS2, HAUS2, HAVCR2, HBEGF, HCAR1, HCAR2, HDAC7, HEBP1, HEBP2, HECA, HEG1, HELB, HELZ, HELZ2, HEXB, HEY1, HFE, HGF, HIC1, HILPDA, HIP1, HIPK3, HIVEP1, HK2, HLA-B, HLA-DMA, HLA-E, HLX, HMOX1, HNMT, HNRNPA0, HNRNPAB, HNRNPF, HNRNPH1, HOXA1, HOXA2, HOXA3, HOXA4, HOXA5, HOXB2, HOXB3, HOXB4, HOXB5, HOXB6, HOXB7, HOXB8, HOXD3, HOXD4, HOXD8, HPGDS, HPSE, HRCT1, HSD17B11, HSD17B4, HSD3B7, HSPA12B, HSPB2, HSPB6, HSPD1, HSPG2, HTR1F, HTRA2, HTRA3, HYAL2, HYCC1, IARS2, ICAM1, ICAM2, ICE2, ID1, ID3, IDH1, IDO1, IER2, IER3, IER3IP1, IER5L, IFI16, IFI27, IFI35, IFITM1, IFITM2, IFITM3, IFNAR1, IFNAR2, IFNGR1, IFNGR2, IFRD1, IGF1, IGF2, IGFBP3, IGFBP4, IGFBP5, IKBIP, IL10, IL10RA, IL10RB, IL15, IL15RA, IL17RA, IL18R1, IL1B, IL1R1, IL2, IL20, IL27RA, IL2RA, IL33, IL6, IL6ST, IMMP2L, IMPDH1, ING1, INHBB, INMT, INPP4B, INPP5K, INSIG1, INTS6, INVS, IPMK, IPO11, IRAK3, IRF1, IRF2BPL, IRF8, IRGM, IRS2, IRX6, ISL1, ITGA7, ITGB1BP1, ITGB5, ITIH5, ITK, ITLN1, ITLN2, ITM2B, ITPKC, ITPRIP, ITPRIPL2, ITSN1, IVNS1ABP, JAGN1, JAK1, JAM2, JCAD, JDP2, JMJD1C, JOSD1, JUN, JUNB, JUND, KANK3, KAT6A, KBTBD2, KCNA4, KCNE4, KCNIP2, KCNJ8, KCNMB3, KCNT2, KCTD12, KCTD20, KDELR2, KDM6B, KDR, KIAA0040, KIAA1217, KIF25, KIF26A, KIRREL1, KL, KLB, KLF10, KLF11, KLF2, KLF4, KLF6, KLF7, KLF9, KLHL20, KLHL25, KLLN, KLRC4, KLRG1, KLRK1, KRT18, KRTAP13-4, L3HYPDH, LAIR1, LAMA2, LAMA4, LAMB1, LAMC1, LAP3, LAPTM4A, LARP4, LASP1, LATS2, LCN10, LCN6, LCP2, LDB2, LDHA, LDLR, LDLRAD3, LEP, LEPR, LEPROT, LEPROTL1, LGALS1, LGALS12, LGALS3, LGALS3BP, LGALS8, LGMN, LHFPL2, LHFPL6, LHX6, LIF, LIFR, LILRB4, LILRB5, LIMA1, LIMS1, LIPA, LIPE, LITAF, LMCD1, LMNA, LNX1, LOC124900286, LOXHD1, LOXL2, LOXL3, LPAR6, LPCAT3, LPIN3, LPL, LRATD2, LRMDA, LRP1, LRRC32, LRRC59, LRRC70, LRRC8C, LRRN4, LRRN4CL, LSM6, LSM8, LTBR, LTV1, LUM, LVRN, LXN, LY6E, LY96, LYRM1, LYRM4, LYSMD3, LYVE1, MAF, MAFB, MAFF, MAGOH, MAK16, MAML2, MAN1A1, MAN1C1, MAN2B1, MANEA, MAP1LC3C, MAP3K11, MAP3K3, MAP3K6, MAP3K8, MAPK11, MAPK1IP1L, MAPRE1, MARCHF3, MARCHF5, MARCO, MAST4, MAT2A, MBD2, MCCC1, MCL1, MCM10, MCMBP, MCOLN1, MCTP1, MCUB, MDFI, MDFIC, MECOM, MED30, MEDAG, MEGF6, MELTF, MEOX1, MEOX2, MESP1, MEST, MET, METRNL, METTL1, METTL4, MFAP3, MFAP5, MFNG, MFSD1, MGAT1, MGAT2, MGLL, MGMT, MGST1, MGST2, MGST3, MIDEAS, MIDN, MIER2, MINDY4, MIS18BP1, MLKL, MLX, MLXIPL, MMD, MMP19, MMP2, MMRN1, MMRN2, MOB1A, MOB3C, MOCS1, MOGAT1, MPDU1, MPDZ, MPEG1, MPZL1, MRAP, MRPL32, MRPS15, MRTFB, MS4A4A, MS4A4E, MS4A6A, MS4A7, MSC, MSLN, MSR1, MSX1, MT1A, MT1E, MT1M, MT1X, MT2A, MTA2, MTARC1, MTHFD1, MTHFS, MTMR12, MUC16, MVB12A, MYADM, MYC, MYCT1, MYL12B, MYMX, MYNN, MYO1B, MYO1C, MYO5C, NAA50, NABP1, NADK, NAF1, NAGLU, NAMPT, NANP, NAV1, NCK1, NCOA7, NDN, NECAP2, NECTIN2, NEDD9, NEGR1, NES, NEURL1B, NEURL2, NFATC1, NFATC2, NFE2L2, NFIB, NFIL3, NFKB1, NFKBIA, NFKBID, NFKBIZ, NFU1, NGF, NGFR, NHERF2, NHLRC3, NID1, NID2, NIFK, NINJ2, NIP7, NIPSNAP3B, NLRP3, NMB, NME2, NMI, NMT2, NMUR1, NNMT, NOCT, NOD1, NOLC1, NOM1, NOP10, NOP16, NOP2, NOP56, NOP58, NOPCHAP1, NOS3, NOSTRIN, NOTCH1, NOTCH4, NPC2, NPR1, NPY1R, NPY5R, NQO1, NQO2, NR1H3, NR2F1, NR3C1, NR4A1, NR4A2, NR4A3, NR5A2, NRAS, NRBF2, NRIP1, NRP1, NRROS, NSA2, NTAN1, NTRK1, NUAK1, NUCB1, NUDCD1, NUFIP2, NUP153, NWD2, NXNL1, NXT1, OAF, ODF2L, OGN, OLFML1, OLFML2B, OLFML3, OR10Q1, OR2B11, OR4D6, OR4N2, OR51E1, OR52N1, OR52N5, OR9Q1, ORMDL2, ORMDL3, OS9, OSBPL1A, OSMR, OSR1, OSTC, OSTF1, OSTM1, OVCH1, PABPC1, PABPC4L, PAK1IP1, PAK2, PALMD, PAMR1, PAPSS2, PARVA, PBRM1, PC, PCBP1, PCBP2, PCDH1, PCDH12, PCDH18, PCF11, PCK1, PCOLCE, PCOLCE2, PCSK5, PCYOX1, PDCD1LG2, PDCD2, PDCL, PDE2A, PDE3B, PDE8A, PDGFB, PDGFRA, PDGFRB, PDGFRL, PDLIM1, PDP2, PDPN, PEAR1, PECR, PELI1, PEMT, PEX11A, PEX19, PFKFB3, PGD, PGGT1B, PGLS, PGM3, PGRMC2, PHACTR2, PHLDA3, PHLDB1, PHLDB2, PHYKPL, PICALM, PID1, PIEZO1, PIK3C2A, PIK3CA, PIK3R3, PIM1, PIM3, PITPNC1, PKD1L1, PKD2, PKDCC, PKHD1L1, PKN3, PLA2G2A, PLA2G4A, PLAAT3, PLAAT5, PLAC9, PLAT, PLAU, PLAUR, PLEKHG1, PLEKHG2, PLEKHG6, PLEKHO2, PLIN1, PLIN2, PLIN4, PLIN5, PLK3, PLOD1, PLOD2, PLOD3, PLPP1, PLPP3, PLSCR1, PLSCR3, PLSCR4, PLTP, PLVAP, PLXDC2, PLXNA4, PLXND1, PML, PMM2, PNO1, PNP, PNPLA2, PNRC1, PNRC2, PODN, PODXL, POFUT4, POGLUT1, POGLUT2, POGLUT3, POLE4, POLN, POLR1E, POLR1H, POLR2E, POLR2L, POLR3D, POM121, POU5F1B, PPA1, PPARG, PPFIBP1, PPIB, PPIC, PPIL4, PPM1D, PPP1R15A, PPP1R15B, PPP1R1A, PPP2R1B, PPP2R5A, PPP4R2, PPRC1, PRCP, PRDX6, PREX2, PRG4, PRICKLE2, PRKAA1, PRKAR2B, PRKCD, PRKCH, PRKD2, PROCR, PROKR1, PRPF18, PRR23E, PRR5, PRRT4, PRSS36, PRXL2A, PRXL2C, PSMA7, PSMD8, PSMG2, PTBP1, PTCHD3, PTEN, PTGER2, PTGER3, PTGER4, PTGIS, PTH1R, PTMA, PTPN12, PTPN2, PTPRB, PTPRE, PTPRF, PTPRG, PTPRM, PTPRQ, PTPRS, PTX3, PUM3, PUS7, PXDN, PXN, PYGL, QTRT2, RAB13, RAB1A, RAB20, RAB32, RAB3IL1, RAB42, RAB5C, RAB8B, RACK1, RAET1G, RALB, RALGAPA2, RAMP2, RAMP3, RAP1B, RAP2B, RAPGEF3, RAPH1, RARA, RARRES1, RARS2, RASA3, RASD1, RASGRF2, RASIP1, RASL11A, RASSF1, RASSF4, RASSF9, RB1, RBFA, RBKS, RBM17, RBM7, RBMS1, RBMS2, RBMS3, RBP4, RBP7, RBPJ, RCAN1, RCL1, RCN1, RCN3, RDH10, RDH5, RECQL, REL, RELA, RELB, RELL1, REM1, RERG, RESF1, RETSAT, RFLNB, RFTN1, RGL1, RGS16, RGS3, RHBDF2, RHOA, RHOB, RHOBTB3, RHOC, RHOJ, RHOQ, RHOU, RIMKLB, RIN2, RIOK1, RIPK1, RIPK2, RIPK3, RIPOR1, RIPOR3, RIT1, RNASE1, RNASE4, RNASE6, RND3, RNF122, RNF125, RNF130, RNF135, RNF2, RNF217, RNH1, ROBO3, ROBO4, ROCK2, RPF2, RPH3AL, RPIA, RPL10A, RPL11, RPL12, RPL13, RPL13A, RPL14, RPL17, RPL18A, RPL19, RPL21, RPL22, RPL23, RPL23A, RPL26, RPL27, RPL28, RPL29, RPL30, RPL31, RPL32, RPL34, RPL35, RPL35A, RPL5, RPL6, RPL7, RPL7A, RPL9, RPLP0, RPLP2, RPN1, RPS11, RPS12, RPS13, RPS15A, RPS16, RPS20, RPS23, RPS24, RPS25, RPS27, RPS27A, RPS3A, RPS6, RPS7, RPS8, RPS9, RRAGC, RRAS, RRN3, RRP9, RSL1D1, RSPO1, RSPO3, RSU1, RTN4, RUNX1, RYK, S100A10, S100A4, S1PR1, SAA1, SAMD9L, SAMHD1, SAMSN1, SAR1A, SASH1, SAV1, SBNO2, SCAF11, SCARA5, SCARF1, SCD, SCN11A, SCN4A, SCO1, SCP2, SCRN2, SCUBE2, SDCBP, SDE2, SEC11A, SEC14L1, SEC24B, SEC61B, SEH1L, SELE, SELENOF, SELENON, SELENOP, SELENOS, SELP, SEMA3C, SEMA3F, SEMA3G, SEPTIN11, SERBP1, SERP1, SERPINB2, SERPINE3, SERPINF1, SERPING1, SERPINH1, SERTAD1, SERTAD3, SERTM1, SESTD1, SFRP2, SGCE, SGK1, SGO2, SH2B3, SH2D2A, SH2D3C, SH3BGRL2, SH3BP5, SH3D19, SH3GLB1, SH3PXD2B, SH3TC1, SHANK3, SHC1, SHE, SHMT1, SHOC2, SIAH1, SIDT2, SIGLEC1, SIK1, SIK2, SIX2, SKAP2, SKIL, SLAMF9, SLC10A6, SLC10A7, SLC12A4, SLC14A2, SLC15A5, SLC16A7, SLC19A2, SLC19A3, SLC1A5, SLC1A7, SLC20A1, SLC25A1, SLC25A16, SLC25A24, SLC25A25, SLC25A32, SLC25A44, SLC25A51, SLC27A3, SLC28A3, SLC29A1, SLC29A4, SLC2A3, SLC30A1, SLC30A5, SLC30A6, SLC30A7, SLC31A2, SLC35C1, SLC35F6, SLC35G2, SLC38A6, SLC39A1, SLC39A8, SLC43A3, SLC49A3, SLC52A2, SLC5A4, SLC5A6, SLC66A2, SLC66A3, SLC71A1, SLC7A10, SLC7A2, SLC7A6, SLC9A9, SLCO2B1, SLCO3A1, SLCO4A1, SLFN11, SLFN12, SLFN12L, SLFN5, SLIT3, SMAD1, SMAD3, SMIM12, SMIM3, SMNDC1, SMYD4, SNAI1, SNAP23, SNED1, SNRK, SNTB2, SNX16, SNX2, SNX3, SNX33, SNX6, SNX9, SOCS1, SOCS2, SOCS3, SOS1, SOX13, SOX17, SOX18, SOX7, SP100, SP110, SP140L, SP3, SPAAR, SPARC, SPATS2L, SPCS3, SPHK1, SPIDR, SPR, SPRED1, SPRED2, SPRY1, SPRY2, SPRY4, SPSB1, SPTBN1, SPTLC2, SPTY2D1, SRD5A3, SRFBP1, SRGN, SRSF10, SRSF2, SRSF3, SRSF4, SRSF6, SRSF7, SSB, SSC4D, SSR2, ST3GAL1, ST6GALNAC3, ST8SIA4, STAB1, STAG1, STAT3, STAT5A, STAT6, STBD1, STC1, STEAP1, STEAP2, STEAP4, STIM2, STING1, STK17B, STK3, STK32B, STOM, STON1, STX11, STX2, STX4, SUCNR1, SUCO, SULF2, SULT1A4, SURF4, SUSD1, SVEP1, SWAP70, SYNE3, SYS1, TACC1, TACR1, TAF1A, TAF1B, TAF1D, TAF4B, TAF5L, TAGLN2, TAL1, TAMALIN, TANK, TAP2, TBC1D15, TBC1D16, TBC1D2B, TBC1D9, TCF15, TCF4, TCF7L1, TCF7L2, TCIM, TCN2, TCP1, TDRD10, TEAD2, TEK, TENT4A, TESK1, TFEC, TFPI, TFPI2, TGDS, TGFB3, TGFBR2, TGFBR3, TGIF1, TGS1, THAP12, THBD, THBS1, THRSP, THSD1, THSD7A, THSD7B, TICAM2, TIE1, TIMM9, TIMP3, TIMP4, TINAGL1, TINF2, TIPARP, TJP2, TK2, TKT, TLCD2, TLE1, TLL1, TLN2, TLNRD1, TLR3, TLR4, TM4SF1, TM4SF18, TM6SF1, TM9SF1, TMA16, TMBIM1, TMBIM4, TMC6, TMCC3, TMCO6, TMED5, TMEM100, TMEM106A, TMEM109, TMEM132C, TMEM135, TMEM140, TMEM14C, TMEM150B, TMEM150C, TMEM165, TMEM176A, TMEM179B, TMEM18, TMEM185B, TMEM204, TMEM214, TMEM218, TMEM230, TMEM255B, TMEM256, TMEM273, TMEM35B, TMEM37, TMEM39A, TMEM44, TMEM50A, TMEM53, TMEM88, TMOD3, TMSB10, TMT1A, TMTC1, TMX1, TNFAIP1, TNFAIP2, TNFAIP3, TNFAIP6, TNFAIP8, TNFRSF10A, TNFRSF10B, TNFRSF10D, TNFRSF1A, TNFRSF1B, TNFRSF21, TNFRSF4, TNFSF10, TNFSF13B, TNFSF14, TNFSF8, TNIP1, TNIP2, TNIP3, TNN, TNS2, TNXB, TOMM5, TOP1, TP53I11, TP53I13, TPM4, TPT1, TRA2B, TRAF3IP2, TRAPPC2B, TRARG1, TRAT1, TRHDE, TRIB1, TRIB2, TRIM38, TRIOBP, TRIQK, TRMT10C, TRPV2, TSHZ2, TSKU, TSPAN13, TSPAN14, TSPAN15, TSPAN3, TSPAN4, TSPO, TTC28, TUBB6, TUSC1, TWIST2, TXNDC12, TXNDC5, TYMP, UAP1, UBA2, UBA52, UBC, UBE2D3, UBE2G2, UBE2L6, UBR1, UCP1, UCP2, UGCG, UGDH, UPK1B, UPK3B, UPP1, URB2, USHBP1, USP18, USP36, UTP15, UTP23, UTP3, UTP4, UTRN, UVRAG, VAMP3, VAMP5, VAT1, VCAM1, VEGFA, VEGFB, VEGFC, VENTX, VGLL3, VIM, VIPR2, VKORC1L1, VTI1B, VWCE, VWF, WARS1, WARS2, WASHC4, WDFY1, WDPCP, WDR3, WDR36, WDR43, WDR86, WFDC8, WNT11, WT1, WTAP, WWC2, XAF1, XRN2, YARS2, YES1, YPEL2, YRDC, ZBED3, ZBTB2, ZBTB21, ZBTB46, ZBTB8A, ZC3H12A, ZC3H3, ZC3HAV1, ZFP36, ZFP36L1, ZFP36L2, ZFPM2, ZFTA, ZNF160, ZNF217, ZNF22, ZNF26, ZNF267, ZNF331, ZNF347, ZNF354B, ZNF366, ZNF394, ZNF423, ZNF460, ZNF548, ZNF597, ZNF697, ZNF792, ZNF800, ZNF805, ZNF845, ZP1, ZPR1, ZSCAN2
Column: 41467_2020_20087_MOESM11_ESM.xlsx-Supplementary_Data_8B-FinucaneSEG_Adipose_Visceral_Omentum
Caption: S-LDSC. We determined that the non-coding annotations retained the bulk of the overall signals (**8**)  Supplementary Dataset 8

Genes (1828): A1BG, A1CF, A2M, AADAC, AADAT, ABAT, ABCA1, ABCA5, ABCA6, ABCB11, ABCB4, ABCC11, ABCC2, ABCC3, ABCC6, ABCC9, ABCD3, ABCG5, ABCG8, ABHD14B, ABHD15, ABHD2, ABHD3, ABHD6, ABLIM3, ABRACL, ABTB2, ACAA1, ACAA2, ACAD10, ACAD11, ACADL, ACADM, ACADS, ACADSB, ACADVL, ACAT1, ACAT2, ACBD4, ACCS, ACKR2, ACKR5, ACMSD, ACO1, ACOT1, ACOT12, ACOT13, ACOT2, ACOT4, ACOT6, ACOX1, ACOX2, ACP2, ACSL1, ACSL5, ACSM1, ACSM2A, ACSM2B, ACSM3, ACSM5, ACSS2, ACSS3, ACTMAP, ACTR3C, ACY1, ACY3, ADAMTS13, ADAMTS17, ADAMTSL2, ADCY1, ADCY10, ADGRA3, ADGRG6, ADGRG7, ADH1A, ADH1B, ADH4, ADH6, ADHFE1, ADI1, ADK, ADM2, ADRA1A, ADRA1B, AFM, AFMID, AFP, AGBL2, AGFG2, AGMAT, AGMO, AGPAT2, AGT, AGTR1, AGXT, AGXT2, AHCY, AHSG, AIG1, AJUBA, AK2, AK3, AK4, AKAP7, AKR1A1, AKR1C1, AKR1C2, AKR1C3, AKR1C4, AKR1D1, AKR7A3, ALAD, ALAS1, ALB, ALDH1A1, ALDH1B1, ALDH1L1, ALDH2, ALDH3A2, ALDH4A1, ALDH5A1, ALDH6A1, ALDH7A1, ALDH8A1, ALDOB, ALG2, ALG3, ALPL, AMACR, AMBP, AMDHD1, AMN, AMT, ANG, ANGPTL3, ANGPTL4, ANGPTL6, ANGPTL8, ANKRD24, ANKRD33, ANKS4B, ANO1, ANPEP, ANXA10, ANXA13, ANXA9, AOPEP, AOX1, APBB1IP, APCS, APMAP, APOA1, APOA2, APOA4, APOA5, APOB, APOC1, APOC2, APOC3, APOC4, APOE, APOF, APOH, APOL1, APOL5, APOL6, APOM, AQP11, AQP9, ARG1, ARHGEF10L, ARID3C, ARL4D, ARL5B, ARMC5, ARMC6, ARMH1, ART4, AS3MT, ASAH2, ASAH2B, ASB13, ASGR1, ASGR2, ASIC5, ASL, ASPDH, ASPG, ASPSCR1, ASS1, ATAD3C, ATF5, ATF7IP2, ATG2A, ATOH7, ATOX1, ATP13A3, ATP7B, ATRN, AVPR1A, AZGP1, B4GALT1, BAAT, BAIAP2L1, BBOX1, BCHE, BCKDHA, BCKDHB, BCKDK, BCL2L10, BCL3, BCO1, BCO2, BDH1, BHMT, BHMT2, BKGD, BLNK, BLVRB, BNIP3, BOK, BORCS7, BPHL, BST2, BTBD16, BTD, C11orf24, C11orf52, C12orf60, C17orf67, C19orf12, C1QTNF6, C1R, C1RL, C1S, C1orf115, C1orf226, C1orf53, C2, C2CD4A, C2orf72, C3, C3orf85, C4A, C4B, C4BPA, C4BPB, C5, C6, C8A, C8B, C8G, C8orf82, C9, CA2, CA5A, CAAP1, CABP2, CACFD1, CALR, CAMSAP3, CAPN12, CAPN5, CARD10, CARHSP1, CASP6, CAT, CBLC, CBR1, CBR4, CBS, CCDC117, CCDC125, CCDC142, CCDC150, CCDC152, CCDC167, CCDC198, CCDC38, CCNC, CCNP, CCS, CD14, CD160, CD1D, CD302, CD4, CDA, CDC37L1, CDC42EP1, CDHR2, CDHR5, CDK10, CDK2AP2, CDK3, CDO1, CEACAM1, CEACAM16, CEBPA, CEBPB, CECR2, CEMIP2, CENPV, CENPX, CEP43, CERS2, CERS4, CES1, CES2, CES3, CES5A, CETP, CFAP74, CFB, CFH, CFHR1, CFHR2, CFHR3, CFHR4, CFHR5, CFI, CGN, CGNL1, CHAC1, CHAD, CHCHD10, CHDH, CHI3L1, CHID1, CHP1, CHRD, CHRNA4, CHST13, CHST4, CHST9, CIAO2A, CIB1, CIMAP1B, CISD2, CISH, CITED4, CLDN1, CLDN12, CLDN14, CLDN16, CLEC1B, CLEC4G, CLEC4M, CLPTM1L, CLPX, CLRN3, CLU, CLUH, CLYBL, CMBL, CMPK1, CMTM6, CMTM8, CNDP1, CNDP2, CNGA1, CNIH1, CNKSR3, CNPY2, CNTLN, COA4, COASY, COBLL1, COG3, COL18A1, COL27A1, COLEC10, COLEC11, COMT, COMTD1, COQ5, CP, CPB2, CPEB3, CPN1, CPN2, CPOX, CPS1, CPT1A, CPT2, CPTP, CRADD, CRAT, CRB3, CRCP, CREB3L3, CRELD2, CRHBP, CRIP3, CRLS1, CRP, CRX, CRYAA, CRYBB3, CRYL1, CRYZ, CSAD, CTBS, CTH, CTPS1, CTSO, CTSZ, CTXND1, CUX2, CXADR, CXCL2, CXXC5, CYB561D2, CYB5A, CYP1A1, CYP1A2, CYP26A1, CYP27A1, CYP2A13, CYP2A6, CYP2A7, CYP2B6, CYP2C18, CYP2C19, CYP2C8, CYP2C9, CYP2D6, CYP2E1, CYP2J2, CYP39A1, CYP3A4, CYP3A43, CYP3A5, CYP3A7, CYP4A11, CYP4A22, CYP4F11, CYP4F12, CYP4F2, CYP4F3, CYP4V2, CYP7A1, CYP8B1, DAO, DAP, DBH, DBI, DBT, DCAF11, DCDC1, DCPS, DCXR, DDC, DDI2, DDO, DDT, DDTL, DECR1, DECR2, DEFB1, DEPDC7, DERA, DERL2, DESI1, DEXI, DGAT2, DGCR6L, DHCR24, DHCR7, DHODH, DHRS1, DHRS13, DHRS2, DHRS3, DHRS4, DHRS4L2, DHTKD1, DHX58, DIAPH1, DIO1, DMGDH, DMRTA1, DNA2, DNAH14, DNAH5, DNAJA3, DNAJB11, DNAJB9, DNAJC12, DNAJC22, DNAJC25, DNAJC3, DNASE1L3, DNMT3L, DNPH1, DOLPP1, DPP9, DPPA4, DPYD, DPYS, DTX1, DTX3L, DTX4, DUS1L, DUSP10, DUSP16, DUSP23, DUSP6, DXO, EBNA1BP2, EBPL, ECH1, ECHDC2, ECHDC3, ECHS1, ECI1, ECI2, EDEM1, EDEM2, EFNA1, EFNA2, EHHADH, EI24, EIF4EBP1, EIF5, ELFN1, ELOVL2, ELOVL6, EML4, ENDOG, ENO4, ENOSF1, ENPEP, ENPP1, ENPP7, ENTPD5, ENTPD7, ENTPD8, ENTR1, EPB41L4B, EPB41L5, EPHA1, EPHX1, EPHX2, EPO, EPS8L2, ERBB3, ERG28, ERGIC1, ERICH5, ERLIN1, ERLN, ERMAP, ERN1, ERP29, ERRFI1, ESPN, ESPNL, ESR1, ESRP2, ESRRA, ETFA, ETFB, ETFBKMT, ETFDH, ETFRF1, ETNK2, ETS2, EVA1A, EVPLL, EXOC3L4, EXT1, EYS, F10, F11, F11R, F12, F13B, F2, F5, F7, FAAH, FABP1, FADS6, FAH, FAHD1, FAHD2A, FAM107B, FAM110C, FAM149A, FAM151A, FAM174C, FAM20A, FAM20C, FANCC, FARP1, FASLG, FASN, FAXDC2, FBP1, FBXO17, FBXO25, FCAMR, FCGR2B, FCGRT, FCN2, FCN3, FDPS, FETUB, FGA, FGB, FGF19, FGF21, FGF23, FGFR4, FGG, FGGY, FGL1, FH, FICD, FKBP11, FKBP2, FLVCR2, FMO3, FMO4, FMO5, FN3K, FNDC4, FNIP2, FOXA1, FOXA2, FOXA3, FOXRED1, FPGS, FRAT1, FRK, FRRS1, FST, FTCD, FTCDNL1, FTL, FUOM, FURIN, FUT5, FUT6, FXN, FXYD1, FYB2, FZD5, G0S2, G6PC1, GADD45B, GADD45G, GALE, GALK1, GALM, GALNT2, GALP, GALR3, GALT, GAMT, GAS2, GASK1A, GATA4, GATD3, GATM, GBP1, GBP7, GC, GCAT, GCDH, GCGR, GCH1, GCHFR, GCK, GCKR, GCLC, GCLM, GCNT2, GCSH, GDA, GDF15, GDF7, GDPD4, GEN1, GET4, GFOD2, GFUS, GGACT, GGCX, GGH, GGT1, GHR, GIPC2, GLDC, GLRX5, GLS2, GLT1D1, GLTPD2, GLUD1, GLYAT, GLYATL1, GLYATL3, GLYCTK, GMNC, GMPPA, GNAT1, GNE, GNMT, GNPNAT1, GNRH2, GOLGA6A, GOLGA6B, GOLPH3, GOLT1A, GOT1, GOT2, GP5, GPAM, GPC6, GPD1, GPER1, GPHN, GPLD1, GPR39, GPRC5C, GPT, GPT2, GPX1, GPX2, GRAMD1C, GRAMD4, GRB14, GREM2, GRHPR, GRINA, GRM8, GRPEL1, GRTP1, GSAP, GSDMB, GSDMD, GSTA1, GSTA2, GSTA5, GSTK1, GSTM1, GSTO1, GSTZ1, GUCD1, GUSB, GYPA, GYS2, H1-1, H2AC6, H2BC12, H2BC4, H2BC5, H4C11, H6PD, HAAO, HABP2, HACL1, HADH, HAGH, HAL, HAMP, HAO1, HAO2, HAPLN4, HCN3, HDHD3, HDIP1, HEBP1, HEMK1, HERPUD1, HGD, HGF, HGFAC, HHEX, HIBADH, HIBCH, HIGD1A, HINT1, HINT2, HJV, HKDC1, HLF, HM13, HMBS, HMGCL, HMGCS1, HMGCS2, HNF1A, HNF4A, HNF4G, HNMT, HNRNPCL1, HOGA1, HOMER2, HOOK1, HP, HPD, HPGD, HPN, HPR, HPS5, HPX, HRG, HRH4, HS3ST3B1, HSBP1L1, HSCB, HSD11B1, HSD17B11, HSD17B13, HSD17B14, HSD17B2, HSD17B3, HSD17B4, HSD17B6, HSD17B7, HSD17B8, HSD3B7, HSDL2, HSP90B1, HSPA1A, HSPD1, HSPE1, HTATIP2, HYAL1, HYI, HYOU1, IBTK, ICAM3, ID2, IDH1, IDH2, IDI1, IDNK, IDO2, IFITM10, IFITM3, IFNAR1, IFNG, IFNL1, IFNLR1, IFRD2, IGF1, IGF2, IGFALS, IGFBP1, IGFBP2, IGFBP3, IGFBP4, IGFLR1, IGSF23, IGSF9, IL17RB, IL17RC, IL1RAP, IL1RN, IL27, IL3, IL32, IL4R, IL6R, IL7, IMPA1, INHBC, INHBE, INSIG1, INSIG2, INSR, IQGAP2, IRAK2, IRF7, ISG15, ISOC1, ISOC2, ITIH1, ITIH2, ITIH3, ITIH4, ITPR2, IVD, KCNE1, KCNJ8, KCNK5, KCNN2, KCNT2, KCTD14, KCTD21, KDELR2, KDM8, KHK, KIF12, KIFC3, KLB, KLC4, KLF15, KLHDC7A, KLHL25, KLKB1, KMO, KNG1, KPNA7, KRT18, KRT8, KRTAP5-6, KYNU, L3MBTL4, LACTB, LACTB2, LAMTOR2, LARP1B, LARP4, LBP, LBX2, LCAT, LCN12, LDHD, LDLR, LEAP2, LECT2, LEPR, LGR4, LGSN, LIG4, LIME1, LIN7C, LIPC, LIPG, LLGL2, LMAN1, LMAN2, LMNTD2, LNX2, LOC124900286, LONP2, LPA, LPCAT3, LPGAT1, LPIN2, LRAT, LRCOL1, LRG1, LRP5, LRP6, LRRC28, LRRC3, LRRC31, LRRC45, LRRC61, LRRC75B, LSMEM1, LSR, LSS, LTBR, LURAP1L, LY6E, LYG1, LYPLA1, LYPLA2, LYRM1, LYSMD3, MAB21L3, MACO1, MAIP1, MAMDC4, MAN1A1, MANEA, MANF, MAP2K3, MAP3K11, MARS2, MARVELD2, MASP1, MASP2, MAT1A, MBL2, MCCC1, MCCC2, MCEE, MCRIP2, MED18, MET, MFAP3L, MFSD2A, MGAT2, MGAT4B, MGMT, MGST1, MGST2, MIA2, MIMS1, MINPP1, MIP, MIX23, MLEC, MLXIPL, MLYCD, MMAA, MMAB, MMACHC, MMP15, MMP21, MMUT, MOCOS, MOCS1, MOGAT1, MOGAT2, MOGAT3, MPC1, MPC2, MPDU1, MPLKIP, MPND, MPPED1, MPST, MPV17L, MROH2A, MRPL12, MRPL14, MRPL19, MRPL2, MRPL34, MRPL37, MRPL46, MRPL53, MRPL54, MRPS12, MRPS2, MRPS26, MRPS35, MSMO1, MSRA, MSRB1, MST1, MT1A, MT1B, MT1E, MT1F, MT1G, MT1H, MT1HL1, MT1M, MT1X, MT2A, MTARC1, MTARC2, MTCH2, MTFP1, MTFR1, MTG1, MTHFD1, MTHFD2L, MTHFS, MTMR4, MTO1, MTSS1, MTTP, MUC3A, MVD, MVK, MYD88, MYDGF, MYO1B, MYO7A, MYORG, N4BP2, N4BP2L1, NAA60, NAAA, NADK, NADK2, NAGLU, NAGS, NAMPT, NAPRT, NAT1, NAT2, NAT8, NBPF20, NDUFV2, NECTIN2, NEK6, NEU4, NFKBIZ, NHERF1, NHERF2, NHLRC1, NHSL1, NIPSNAP1, NIT1, NIT2, NLN, NLRP11, NLRP9, NME4, NMRK1, NNMT, NNT, NOCT, NOTUM, NPC1L1, NPIPB15, NPW, NQO2, NR0B2, NR1H3, NR1H4, NR1I2, NR1I3, NR2F6, NR5A2, NRBF2, NRBP2, NRG1, NRTN, NSUN6, NTHL1, NTN3, NUCB1, NUDT12, NUDT13, NUDT16L1, NUDT5, NUDT6, NUDT7, NUDT8, NUGGC, NUP210, NUPR1, OAF, OAS1, OASL, OCEL1, OCIAD2, OCLN, OGDHL, OGFR, OIT3, OMP, ONECUT1, ONECUT2, OPLAH, OPN3, OR10J5, OR13C4, OR13D1, OR13F1, OR2B2, OR4A15, OR4D10, OR4N5, OR5AN1, OR8H2, ORAI3, ORM1, ORM2, ORMDL3, OSBP, OSGIN1, OSTC, OXER1, OXNAD1, OXSM, P4HB, PABPC1L, PAFAH2, PAH, PALM3, PAM16, PAN2, PANK1, PAOX, PAPSS2, PAQR9, PARD6B, PARP10, PARP3, PARP9, PBLD, PC, PCBD1, PCCA, PCCB, PCK1, PCK2, PCSK6, PCSK9, PCTP, PCYT2, PDE11A, PDE3B, PDF, PDIA3, PDIA4, PDIA5, PDSS2, PDXDC1, PDZK1, PEBP1, PECR, PEMT, PEPD, PEX11A, PEX11G, PEX13, PGAM5, PGCKA1, PGGHG, PGLYRP2, PGM1, PGPEP1, PHAF1, PHGDH, PHYH, PHYHD1, PHYKPL, PI4K2B, PID1, PIGV, PIK3AP1, PIK3C2G, PIPOX, PITPNM2, PKHD1, PKLR, PLA1A, PLA2G12B, PLA2G2A, PLAAT4, PLCXD2, PLEK2, PLEKHA6, PLG, PLGLB1, PLGLB2, PLIN2, PLIN5, PLPP6, PMM2, PMPCA, PNKD, PNPLA3, PNPO, POFUT1, POLD4, POLDIP2, PON1, PON2, PON3, POR, POU5F1, PPARA, PPARGC1A, PPFIBP2, PPID, PPIF, PPP1R16A, PPP1R1C, PPP1R3B, PPP1R3C, PPP1R3G, PPP2R1B, PPP6R2, PRADC1, PRAMEF10, PRAMEF2, PRAMEF25, PRAMEF4, PRAMEF6, PRAMEF7, PRAP1, PRDX3, PREB, PRG2, PRG4, PRKAB2, PRLR, PROC, PRODH2, PROS1, PROSER2, PROX1, PROZ, PRR22, PRR5, PRRG4, PRSS53, PSAT1, PSD4, PSME2, PTGR1, PTH1R, PTMS, PTP4A1, PTPN3, PTPRF, PTPRH, PTS, PUS10, PUS3, PVR, PXDC1, PXMP2, PYCR3, PYGL, PZP, QPRT, R3HDML, RAB17, RAB20, RAB26, RAB33B, RAB43, RAB5IF, RABEPK, RALGAPA2, RALGPS2, RANBP10, RAPH1, RARRES2, RASD1, RASGEF1B, RASSF7, RBCK1, RBFA, RBKS, RBM47, RBP4, RBP5, RCAN1, RCL1, RDH10, RDH11, RDH16, RDH5, REEP6, RER1, RESF1, RFNG, RFPL1, RFPL4A, RFPL4AL1, RGPD1, RGPD2, RHBG, RHOD, RHPN2, RIDA, RILP, RIPK4, RITA1, RMDN2, RMND1, RNASE13, RNASE4, RND1, RNF125, RNF152, RNF43, RNF5, RORC, RPH3AL, RPP25L, RPRD1B, RPS26, RRBP1, RREB1, RTKN, RTN4RL2, RTP3, RTP4, RXRA, SAA1, SAA2, SAA4, SACK1G, SALL1, SAMD5, SAR1B, SARDH, SAT2, SC5D, SCARB1, SCCPDH, SCD, SCLY, SCML4, SCN9A, SCP2, SDC1, SDC2, SDC4, SDF2L1, SDHB, SDHC, SDHD, SDS, SDSL, SEC11C, SEC14L2, SEC14L3, SEC14L4, SEC16A, SEC16B, SEC24A, SEC24D, SEC61A1, SEC61B, SEL1L, SELENBP1, SELENOO, SELENOP, SEMA4G, SEPHS2, SEPSECS, SERINC2, SERINC5, SERP1, SERPINA1, SERPINA10, SERPINA11, SERPINA3, SERPINA4, SERPINA5, SERPINA6, SERPINC1, SERPIND1, SERPINF1, SERPINF2, SERPING1, SESN2, SFXN1, SFXN2, SFXN5, SGK2, SGPP1, SH2D4A, SH3TC1, SHB, SHBG, SHC2, SHD, SHFL, SHH, SHLD2, SHMT1, SHMT2, SHPK, SHROOM1, SIAH2, SIGIRR, SIGLEC7, SIGMAR1, SIL1, SIRT5, SKAP1, SKIC2, SKIDA1, SKP2, SLAMF9, SLC10A1, SLC10A5, SLC12A7, SLC13A3, SLC13A5, SLC15A1, SLC16A11, SLC16A13, SLC17A1, SLC17A2, SLC17A3, SLC17A4, SLC17A9, SLC19A1, SLC1A1, SLC22A1, SLC22A10, SLC22A24, SLC22A25, SLC22A3, SLC22A7, SLC22A9, SLC23A1, SLC23A2, SLC25A1, SLC25A10, SLC25A13, SLC25A15, SLC25A16, SLC25A18, SLC25A20, SLC25A25, SLC25A30, SLC25A38, SLC25A42, SLC25A44, SLC25A45, SLC25A47, SLC25A52, SLC26A1, SLC27A2, SLC27A5, SLC28A1, SLC29A3, SLC2A10, SLC2A2, SLC2A4RG, SLC2A9, SLC30A1, SLC30A10, SLC31A1, SLC33A1, SLC33A2, SLC35A3, SLC35B1, SLC35C1, SLC35D1, SLC35D2, SLC37A4, SLC38A10, SLC38A4, SLC39A11, SLC39A14, SLC39A5, SLC39A9, SLC40A1, SLC41A2, SLC43A1, SLC43A3, SLC45A2, SLC46A1, SLC46A3, SLC47A1, SLC50A1, SLC51A, SLC5A6, SLC5A9, SLC66A1, SLC66A2, SLC67A1, SLC67A2, SLC6A1, SLC6A12, SLC6A13, SLC7A2, SLC7A9, SLC9B2, SLCO1B1, SLCO1B3, SLCO2B1, SLCO4C1, SMCO4, SMIM12, SMIM14, SMIM24, SMLR1, SMO, SMOC1, SMPD1, SMPDL3A, SNTB1, SNX10, SOAT2, SOCS1, SOD1, SORD, SORL1, SOWAHB, SOWAHC, SP140L, SPATA6L, SPDYC, SPON2, SPP2, SPPL2A, SPR, SPRN, SPRYD4, SPTLC3, SRD5A1, SREBF1, SRPRA, SRPRB, SS18L1, SSC4D, SSTR1, ST3GAL1, ST3GAL6, ST6GAL1, STAB2, STAP2, STARD10, STARD5, STAT2, STBD1, STEAP3, STIMATE, STK16, STPG3, STRADB, STYX, SUCLG2, SUGCT, SULT1A1, SULT1A2, SULT1B1, SULT1E1, SULT2A1, SUMO4, SUOX, SURF4, SUSD3, SWSAP1, SYNE4, SYT12, SYT17, SYT7, SYVN1, TACO1, TADA1, TANGO6, TAPBP, TAS2R60, TAT, TCAIM, TCEA3, TCIM, TDO2, TDRD15, TECTB, TEN1, TEX30, TF, TFB2M, TFPI, TFR2, TGDS, TGM2, THEM6, THNSL1, THNSL2, THPO, THRSP, TIGD2, TIMCC, TIMELESS, TIMM13, TIPE1, TKFC, TLCD4, TLE6, TM4SF4, TM4SF5, TM6SF2, TM7SF2, TMBIM6, TMCO6, TMED1, TMED2, TMED5, TMED7, TMED9, TMEM123, TMEM139, TMEM140, TMEM141, TMEM150A, TMEM176A, TMEM176B, TMEM177, TMEM184A, TMEM192, TMEM205, TMEM208, TMEM220, TMEM238, TMEM256, TMEM33, TMEM37, TMEM41B, TMEM45B, TMEM53, TMEM82, TMEM86B, TMEM92, TMEM97, TMPRSS6, TMPRSS9, TMT1A, TMT1B, TMUB1, TNFRSF10B, TNFRSF10D, TNFSF14, TOB1, TOLLIP, TOM1L1, TOMM40L, TOP1MT, TOR1AIP2, TOX3, TP53I13, TP53INP1, TPMT, TPST1, TPST2, TRAF4, TRAPPC6A, TREH, TRIAP1, TRIB1, TRIB3, TRIM10, TRIM14, TRIM15, TRIM27, TRIM40, TRIM5, TRIM55, TRIM66, TRMT10A, TRMT11, TRPM8, TRPV1, TRPV4, TSKU, TSLP, TSPAN33, TSPEAR, TSPO2, TST, TTC31, TTC36, TTC38, TTC39C, TTC6, TTLL2, TTPA, TTPAL, TTR, TUBE1, TUT1, TXN2, TXNDC11, TXNDC17, TXNDC5, TXNRD2, TYMP, UBALD1, UBD, UBE2L6, UGDH, UGP2, UGT2A1, UGT2A3, UGT2B10, UGT2B11, UGT2B15, UGT2B28, UGT2B4, UGT2B7, UGT3A1, UMPS, UNC5CL, UNC93A, UPB1, UPP2, UQCRQ, UROC1, USH2A, USP43, VAMP8, VAV2, VEGFA, VIL1, VKORC1, VMO1, VNN1, VPS37D, VTN, VWA1, VWCE, WDR72, WNT3, WWP1, XAF1, XBP1, XCL1, XCL2, XDH, XKR8, XKR9, XPNPEP3, XYLB, YIF1A, ZBTB21, ZBTB48, ZC3H13, ZC3H3, ZCCHC2, ZCCHC9, ZDHHC12, ZFAND2A, ZFP1, ZFPM1, ZFYVE19, ZGPAT, ZKSCAN1, ZNF281, ZNF385B, ZNF444, ZNF511, ZNF563, ZNF648, ZNF684, ZNF69, ZNF691, ZNF787, ZNF837, ZNHIT1, ZNRF2, ZXDC, ZYG11A
Column: 41467_2020_20087_MOESM11_ESM.xlsx-Supplementary_Data_8B-FinucaneSEG_Liver
Caption: S-LDSC. We determined that the non-coding annotations retained the bulk of the overall signals (**8**)  Supplementary Dataset 8

Paper: PMC7721881 (part 36 of 81)
